Source: Rummagene, which extracts columns of genes from supplementary tables. Genes are given as human symbols even where the study used another organism, and not in the table's order.

Genes (14): ARRDC4 CDH1 CDKN2A DUSP6 KRT6A MLH1 MSLN PGA5 PGC PPARG RUNX3 TFF1 TFF2 TRAPPC2L
Column: 1471-230X-10-137.nxml--Gene
Caption: separately counted to estimate alterations in the variable methylation of the transitional-CpG sites (Table **3**)  Comparison of the frequency of over- and undermethylated genes detected in the gastric non-cancerous and cancerous tissuesOvermethylation frequencyCDH1ARRDC4PPARGCDKN2ATRAPPC2LDUSP6MLH1RUNX3PGA5PGCTFF1TFF2MSLNKRT6AUndermethylation frequency

Paper: PMC2995475
